Paper: PMC9195001
Gene lists read by software from the paper's tables and supplementary files (Rummagene). Names were converted to human gene symbols, whatever the organism studied; row order is not kept.

Column: fpubh-10-879340.nxml--Unnamed_0
Caption: through influential patients with high outdegree or betweenness who transmitted the infection from them (**Table 5**)  Major network components identified in the transmission networkC1C2C3C4C5C6C7C8C9C1-C9 summary
Genes (7): C2 C3 C4A C5 C6 C7 C9
